Paper: PMC9114011
Gene lists read by software from the paper's tables and supplementary files (Rummagene). Names were converted to human gene symbols, whatever the organism studied; row order is not kept.

Column: 41598_2022_Article_12366.nxml--Symbol
Caption: binding energy of target proteins with their corresponding active compounds were displayed in Table **3**  Free binding energy of nine hub genes with their corresponding active compoundsMMP9IL6MPOIL1BSELLIFNGCXCL8CXCL2PTPRCPECAM1
Genes (90): NCF1 CACNA1B FLT3 AKR1B10 ST6GAL1 PPARG ALOX12 EPHX2 MAPT PGGT1B CD80 BRCA1 ADAMTS5 MMP1 SPP1 SELL WEE1 CYP27B1 TBXAS1 KCNA5 PDE4B ELANE LGALS7 MYC EPHA7 BTK MMP13 PDE10A HDAC2 MMP9 RORA NOS2 PTGIR IL6 GSTA1 ERBB2 CTSS IL1B PECAM1 GJA1 EPHB3 MGAM CD38 MPO SLC28A3 PTGES TNNC1 ERBB3 CXCR1 ELAVL3 ST3GAL2 TYR PTPRC MMP3 PIM2 PTGDR NEU4 GABRA3 IGFBP3 CXCL2 IFNG MAP2 SENP7 BCHE CA14 ESR2 ADRB2 OPRD1 FBP1 PLA2G7 SLC22A12 PIK3CG SLC6A4 AKR1C1 CDC45 CXCL8 ESR1 CCND2 RET CBR1 NAALAD2 IGFBP6 PIGA PGR CCR1 CA9 CLK4 CRYAB ARG1 EPHA3

Column: 41598_2022_Article_12366.nxml--Protein
Genes (10): CXCL8 PTPRC CXCL2 SELL MMP9 IFNG IL1B PECAM1 MPO IL6

Column: 41598_2022_12366_MOESM5_ESM.docx-0-Symbol
Caption: potential targets so that they could be used for further network construction (Supplementary Table **S1**)  Supplementary Table S1
Genes (804): CA9 MCL1 DNMT3B CDK9 EPHA3 AHSA1 HCRTR2 VCAM1 PTPRS CYP2C9 FOS IRAK4 ERAP1 PRKD1 PAPPA KDM4C LCK DHODH MYLK HERC5 ALOX15 AMD1 HSPA5 CPT1A CCND2 CES2 EGFR MAPT CCR2 COL3A1 AURKB TNNT2 DHCR24 GSTA1 POLH CASP3 IL6 FTO TPT1 LGALS7 CDK1 NOX4 IGF2 KCNH6 PPOX CSNK1A1 TP53 CA13 MAPK3 YWHAG CHRM5 PGAM1 MPG PPARG MAP2 HCK G6PC1 ALDH2 CALM1 HMGCR MAPK1 KLF10 CYP2C8 PFKFB3 MYC CISD1 BRCA2 SLC10A2 PCNA NADK MGLL STAT1 CD4 IGFBP3 VARS1 BAK1 DNTT PYGO1 FYN PDE3A PKN1 CASP9 SENP7 NQO2 AKR1A1 LARS1 HTR2B REN EPHA6 CXCL8 KDM1A TERT NSD2 PLB1 GCK GGTA1 CXCR2 SREBF2 NPC1L1 ECE1 HIF1AN EGLN1 DBF4 TBXAS1 SHH MAN2B1 IL4 KDR FABP3 RARS1 CYP27B1 HSF1 RPS6KB1 SLC2A4 DRD4 CA2 CYP24A1 HGF AHCY CREB1 KDM4E NRAS SREBF1 RUNX2 PDGFRB HSD17B2 XRCC6 PTPN6 ACLY NEU4 PYGM IGF1R QPCT TPR ANTXR2 RPS6KA3 HK1 ADORA2A IL2 BCAT1 HSD11B2 ITGAL SLC2A1 PRKCB CACNA1B CAPN1 CBR1 DNMT1 CXCR1 ABCC1 SLC10A1 GABRA3 GLI1 TNF NMUR2 MAPKAPK2 METAP1 CSNK2A2 CRHR1 SERPINE1 PIK3R1 MTNR1A ALPL HSP90AA1 FABP1 SOD1 NAALAD2 CXCL12 ALDH1A2 DDIT3 DRD2 CCNB1 CD80 BSG AMPD3 CDC7 KIT CHEK1 SMAD3 PRKCH DYRK1B MTNR1B LAP3 HSP90AB1 BIRC3 ALDH1B1 HSPB1 NR3C1 CYP1A2 GRB7 CYP11A1 KDM5A PTK2B PTPRC ADRA1B NEU2 AVPR1A NTRK1 DYRK1A SLC27A1 FPGS E2F1 MMP13 NFKB1 LGALS3 NR1I2 PDE10A CACNA1C ACTA2 POLA1 CDC42 KIF11 RASA1 C5AR1 RNASEH1 DRD1 GLB1 PDPK1 PIM2 ST3GAL1 SLC1A3 CDC45 HDAC3 BRAF CYP11B2 RASSF1 CD40LG SQLE SPARC WEE1 SELP ESR2 PGGT1B MAP2K1 AGL ADCY2 LDHA IL10 GSTM1 ADCY5 NPC1 PPARA CHIA CA14 EPHB3 EPHA5 NUAK1 ADRB2 IFNG SIRT2 HTR1A LGALS8 BRCA1 CDKN2A KCNH2 MGAM GPBAR1 UGT2B7 ESRRB ACACB F10 VCP NR4A1 KCNK2 NCOA1 HSD17B1 FUT4 IL6ST SELE FGF2 ELAVL1 CYP3A4 F7 PMAIP1 SLC5A2 CA12 MPO ALDH5A1 CA3 HK2 TGFBR1 HDAC1 PGD RUNX1T1 JAK1 NR3C2 MPI FGF1 EPHA8 OPRD1 CDKN1A KCNA5 KCNA3 ATP12A IRF1 SPP1 NAE1 TNFRSF10A PPP1CA NCOA2 MTOR ERBB2 PTGFR SERPINA6 SRD5A2 MAOB AXL B4GALT1 PRKCG ASNS TNNC1 CYP1B1 SNCA DPEP1 PDE4B P2RY14 BTK ITGB7 AKR1C2 IL1B BCL2 DUOX2 PSMD3 GSK3B PARP10 OGA GABRA1 ADA FDFT1 BDKRB2 CMA1 PLG NAT1 PIM1 ADK F3 TCF4 LDHB AKR1C1 GAPDH CCNB3 CCNE2 CSNK2A1 P4HB PDGFRA MGMT PTGDR2 MMP8 ATIC IDH1 PIM3 TNK2 CFTR GRK2 CAPN2 PTAFR MMP16 DOT1L TOP2A GLRA1 CA5A DRD3 DBH NFKBIA HDAC7 ITGB1 MDM2 AAGAB GRM5 ABL1 TACR1 SLC29A1 ESR1 FOXO1 CSNK1G1 EPHA1 ABCG2 CHRM2 IL1A EPHB2 XIAP CD22 ELAVL3 POLB ALOX5 P4HTM CDK5R1 SIGMAR1 CNR2 PRMT7 ITGAV JUN ACACA MAPK9 PRSS1 SLC5A11 PRKCA TNNI3 EPHX2 PRKAB2 SHBG MCHR1 SRD5A1 NKX3-1 AKR1C4 CASP1 CAMK2B P2RY6 PTK2 GBA2 SYN1 PTGDR CREBBP P2RX7 FABP5 CHRM4 EPHA7 GRIK2 HTR2C NEK2 CBS GFER TNFRSF10B FBP1 BAX AKR1C3 CCND3 HDAC8 LIMK1 F2R TNFSF10 PTGS2 MAPK14 G6PD CDA BRD3 GSTO1 CDC25B CTSV LRP6 KCNMA1 JAK2 BRD4 CELA1 JAK3 HDAC2 GSTM2 HSD17B14 CCR1 PDE7A SLC6A3 SLC13A5 PRKCD VDR KDM2A PLA2G1B CAV1 MME HMOX1 CTSD SLC22A12 EDN1 PTGS1 MET IRS1 GCH1 ADRA1A IKBKB GAA MMP1 BIRC5 ITK CA6 GRM4 LGSN SLC6A4 SELL CA1 ADAM17 PTPN11 DUSP3 ADAMTS5 HTR2A CCND1 MIF XDH PTGIR HDAC4 ACP1 PTGER4 LPO APP LIG1 IMPDH2 IMPDH1 ABCB1 LTB4R MMP2 HCRTR1 HSPA8 GUSB KCNK3 GPR35 PTGER3 S100B INSR CAMKK2 CDC25A CDK8 DPP4 AMY1A BCL2L1 HRAS LRRK2 EPHA4 PIK3CD KDM4D ESRRA ACP3 POLI GSR CTSK F2 FUCA1 PIK3CB YARS1 HSPA1A PRKACA MT-CO2 NQO1 EPHX1 AKR1B10 CCR4 TOP1 HDAC5 TTR MKNK2 KDM5C PCOLCE BCL2L11 TNKS SRC FLT3 TDP1 GRK1 EBP CLDN4 DHFR CYP51A1 NR1I3 FHIT AHR CA7 HPRT1 KDM3A GJB2 CHRM1 CASP7 GRM2 ALPI ENPP2 PIN1 TARS1 SCD PPP2CA MMP7 SLC5A4 BACE1 RELA THBD CHEK2 PLEC CHRM3 NUF2 CD28 SI SLC22A6 CXCL10 MMP12 PTEN ABCA2 GBA1 PLA2G7 PLAT CA5B DCAF5 BCL2A1 GRIK1 CYP2C19 PGF CCNA2 NOS3 PLAU PYGL PTP4A3 FNTA SLC37A4 RAF1 TPMT E2F2 BAD HIF1A CTNNB1 GRIA2 NTRK2 NEK6 HAS2 NOS1 ICAM1 CSF2 PRKCQ ELANE IGFBP5 EPHB1 GJA1 APEX1 P2RX3 PDE5A CHRNA7 TAS2R31 FOLH1 ALOX12 SLC5A1 DIO1 CPT1B CDK6 VEGFA AR PREP HCAR2 FABP4 SIRT5 NOS2 CLK1 SYK MAPK10 SIRT1 EIF6 CTSS SLC28A2 ABCB11 BCAM NPY5R PIK3CA FASN PCSK7 TGFA FGFR1 CYP17A1 MAP3K9 GSTP1 ADRA2A RB1 CXCL11 CYP1A1 SLC6A2 CRP ELK1 APAF1 FLT1 RORC NR1H4 SCN5A MAPK8 PTPN1 TK1 BRD2 MAG PTGES CASP8 GRM1 PNP TBXA2R MDM4 AKT1 KLK2 GABRA5 CXCL2 GABRA2 KCND3 TYK2 IDO1 PRKCE ADORA1 TRAF2 CSNK1D HKDC1 CA4 PTPN2 NAMPT CTSB CLK4 AMY2A ARG1 SLC9A1 AGTR1 TGFB1 RPS6 EIF2S1 CD320 DHCR7 CASP6 STAT3 TEP1 ANPEP TYMP GRIK3 MMP9 ADIPOR2 NCF1 EIF4H ENPEP PDCD4 ADIPOR1 CHUK ABCC4 TYR PTPRF IGFBP6 GLP1R FLT4 DTYMK ADORA3 KCNK9 HPSE LGALS1 NFE2L2 MAOA LGALS9 EPHB4 PPARD TUBB3 EPHB6 CDK4 PARP1 DAPK1 ODC1 AKR1B1 PRKAG2 LGALS4 DYRK2 HSD11B1 ADRA2B ALB HNF4A CCNE1 MMP14 GCKR NR1H3 CCL2 IL17B PIK3CG PLK1 TNKS2 BCHE RORA PECAM1 PTGER2 TUBB1 PABPC1 CYP19A1 ACHE CTSG GC ERBB3 PIP4K2C CTSL PON1 DAO PTGER1 FUT7 CYP11B1 SLC28A3 KDM4A NR1H2 BACE2 PGR ADORA2B AURKA AVPR2 CASP2 KDM5B ERN1 CD38 NPEPPS CDK2 OPRM1 BRS3 CRYAB GRK6 ACE RET EPHA2 MMP3 GLO1 TYMS ALK MAP3K8 RXRA CFLAR CREBZF SAE1 PKIA CHRNA2
